Paper: PMC3219820
Source: Rummagene, which extracts columns of genes from supplementary tables. Genes are given as human symbols even where the study used another organism, and not in the table's order.

Column: v1.xml-Table_1-Cytokines_and_chemokines
Genes (34): IRF7, IRF1, DDX60, OASL, ISG15, IFI44L, PSMB10, OAS1, EIF2AK2, IFIT1, IFITM1, IRF2, IFI35, IFI6, HERC6, IFITM3, IFIT2, IFNL1, USP18, IRF9, IFIH1, GBP4, CXCL10, IFNL3, IFI27, RIGI, OAS2, IFI44, STAT1, MX2, CXCL11, ISG20, MX1, LGALS3BP
